Paper: PMC5551777
Source: Rummagene, which extracts columns of genes from supplementary tables. Genes are given as human symbols even where the study used another organism, and not in the table's order.

Column: materials-10-00734.nxml--Differentiaton_or_Pro-Osteolytic_Mediators
Caption: in Col1A1 mRNA levels (p = 0.029) when osteoblasts were in contact with PBMCs (**Table 3**)  Evaluation of the effects of CoCr29Mo6 ions on co-cultures of PBMCs and osteoblasts in comparison to single-cultured cells (PBMCs: n = 4; PBMCs; osteoblasts: n = 1 (same osteoblastic donor for all PBMC cultures)). PBMCs were transferred into standard culture plates allowing adherence over 72 h. Osteoblasts were seeded into cell culture inserts. After 24 h, cell culture inserts were transferred into the PBMC cultures and the respective cell culture medium was replaced by the ion solution. After 48 h and 96 h, RNA was isolated and reverse transcribed. Gene expression analyses of the differentiation markers and cytokines in the osteoblasts and PBMCs were done by qRT-PCR. Data are shown as median and minimum/maximum values (all in %). Significances between groups were calculated with the Mann-Whitney-U-Test (* p ≤ 0.05, treated vs. untreated)Col1A1RANKLOPGRANKTRAP5bMMP1TIMP1IL-6IL-8TNF-αMCP-1
Genes (7): TNFRSF11B, IL6, TIMP1, TNFSF11, MMP1, CCL2, TNFRSF11A
